Source: Rummagene, which extracts columns of genes from supplementary tables. Genes are given as human symbols even where the study used another organism, and not in the table's order.

Genes (20): CD34, COL1A1, ENG, FABP4, GFAP, IFNG, IL2, IL38, IL6R, ITGB1, LEP, LTBR, NT5E, OMD, OSTF1, PPARD, PTPRC, SOX9, THY1, TNF
Column: 1984-3143-ar-21-1-e20230155.nxml-Table_1-Gene_symbol_ID

Paper: PMC11019794
